Source: Rummagene, which extracts columns of genes from supplementary tables. Genes are given as human symbols even where the study used another organism, and not in the table's order.

Genes (9): ALDH2, BCAS3, GNAS, HECTD4, MAF, MECOM, PAX8, UNCX, WDR72
Column: v1.xml-Table_1-Gene

Genes (16): ABCG2, ALDH2, BCAS3, GNAS, HECTD4, MAF, MECOM, PAX8, RSPO3, SHROOM3, SLC14A2, SLC22A12, SLC2A9, UMOD, UNCX, WDR72
Column: v1.xml-Table_2-Unnamed_4

Paper: PMC4737645
